Paper: PMC7182024 (part 3 of 3)
Gene lists read by software from the paper's tables and supplementary files (Rummagene). Names were converted to human gene symbols, whatever the organism studied; row order is not kept.

Column: peerj-08-8911-s009.xlsx-mRNA-Unnamed_1
Caption: situations of all DE mRNAs and lncRNAs in ECs vs. HPs are shown in **Table S5**  Lists of DE mRNAs and lncRNAs in the HPs vs. ECs comparisonThe transcripts of 24 hub genes and lncRNAs in Fig. 5 were annotated with a colored background  Click here for additional data file
Genes (2206): AAAS AASDH AASS AATF ABCA2 ABCB7 ABCB9 ABCC1 ABCC4 ABCC5 ABCF3 ABCG8 ABHD2 ABHD3 ABHD5 ABI1 ABL2 ABO ACAA2 ACACA ACACB ACAD10 ACADVL ACBD5 ACIN1 ACSF3 ACSL1 ACSL4 ACSL5 ACTG1 ACTN1 ACTR1A ACY1 ADA2 ADAM12 ADAMTS10 ADAT2 ADD1 ADGRA3 ADGRB3 ADGRE1 ADGRE2 ADGRG1 ADIPOR1 ADNP ADORA2A ADPRH AFF3 AGAP3 AGAP5 AGBL2 AGER AGFG1 AGO2 AGO3 AGPAT1 AGTPBP1 AGTRAP AHCYL2 AHDC1 AHSA1 AIFM3 AJAP1 AK6 AKAP1 AKAP13 AKAP8L AKAP9 AKIP1 AKT1 AKT2 AKTIP ALCAM ALDH3A2 ALDOA ALG13 ALG8 ALKBH2 ALKBH6 ALPK1 AMBRA1 AMDHD2 AMMECR1 AMN1 AMOT AMPD2 AMT AMY2A AMZ2 ANAPC10 ANAPC11 ANAPC13 ANAPC15 ANAPC16 ANGEL2 ANGPTL6 ANKFY1 ANKHD1 ANKLE1 ANKMY1 ANKRD16 ANKRD20A1 ANKRD26 ANKS3 ANKS6 ANKZF1 AOPEP AP1B1 AP1G1 AP2B1 AP2M1 AP3B1 AP3D1 AP4M1 APAF1 APBA2 APBB1 APBB3 APEH APEX1 API5 APOE APOM APOOL APTX ARFRP1 ARHGAP11B ARHGAP26 ARHGAP32 ARHGAP5 ARHGAP9 ARHGDIB ARHGEF11 ARHGEF12 ARHGEF3 ARHGEF7 ARHGEF9 ARID1A ARID1B ARID2 ARL5A ARMC2 ARMCX5 ARNT ARPC1B ARPP19 ARSB ASAH1 ASAH2B ASAP1 ASB8 ASIC3 ASMTL ASPDH ASPH ASXL1 ATAT1 ATF7 ATG16L1 ATG4A ATG4B ATG4C ATG5 ATG9A ATL2 ATM ATOSB ATP13A2 ATP13A4 ATP2A2 ATP2C1 ATP5MC1 ATP5MK ATP6AP2 ATP6V0A1 ATP6V0E2 ATP6V1E1 ATP6V1H ATP7A ATP8B3 ATXN2 ATXN2L ATXN3 ATXN7L3 AUTS2 AVL9 AZI2 B3GAT3 B3GNT4 BABAM2 BACH2 BAG6 BAIAP2 BANK1 BARD1 BAZ2B BBC3 BBS1 BBS4 BBS5 BBS9 BCAT2 BCL11A BCL2L1 BCL2L11 BCL2L12 BCL2L13 BCL2L14 BCL7B BCLAF1 BCOR BCR BCS1L BEND3 BICDL2 BIN1 BIRC2 BIRC3 BIRC5 BIVM BIVM-ERCC5 BKGD BLTP1 BMAL1 BMERB1 BMP2K BNIP2 BORA BPHL BPNT1 BRD8 BRF1 BRIP1 BROX BSCL2 BST1 BTBD3 BTBD8 BTF3 BTK BTN2A2 BTN3A2 BTN3A3 BTRC BUD23 BZW1 C11orf71 C14orf93 C18orf54 C19orf12 C1QB C1QC C2 C20orf204 C21orf91 C2CD5 C2orf42 C5orf24 C5orf63 C6orf163 C6orf62 C8orf58 C9orf72 CABIN1 CACFD1 CACNA1H CACNA2D2 CACNB3 CACTIN CACYBP CALCB CALCOCO1 CALCOCO2 CAMK2G CAMKK2 CAMSAP2 CAMTA2 CANX CAP1 CAPG CAPN10 CAPN15 CARF CASK CASP10 CASP2 CASP7 CAST CATSPERG CBFA2T2 CBFA2T3 CBLB CC2D1A CCAR1 CCDC107 CCDC117 CCDC12 CCDC124 CCDC125 CCDC138 CCDC32 CCDC43 CCDC57 CCDC66 CCDC82 CCDC88A CCDC91 CCHCR1 CCM2 CCNB1IP1 CCND3 CCNE2 CCNG1 CCR2 CCT3 CCT4 CCT7 CD101 CD14 CD151 CD300LF CD302 CD40LG CD44 CD46 CD55 CD86 CD8A CDC14A CDC14B CDC16 CDC20 CDC27 CDC37 CDC42BPA CDC42EP3 CDC42SE2 CDC45 CDCA2 CDCA7L CDH24 CDH4 CDHR5 CDIN1 CDK11B CDK16 CDK19 CDK2 CDK20 CDK2AP1 CDK5RAP1 CDK5RAP2 CDK5RAP3 CDKL5 CDKN2D CDKN3 CDPF1 CENPN CEP120 CEP131 CEP170B CEP250 CEP57 CEP57L1 CEP78 CERS2 CERT1 CES1 CFAP45 CFAP68 CFAP92 CFLAR CHD1L CHD2 CHD3 CHD4 CHD8 CHD9 CHEK2 CHGA CHI3L1 CHI3L2 CHID1 CHST15 CIAPIN1 CIMAP1B CIP2A CIRBP CKAP2 CLASP1 CLCC1 CLCN3 CLDND1 CLEC12A CLEC7A CLIP1 CLMB CLN3 CLN5 CLU CMKLR1 CMTM2 CNBP CNKSR2 CNN2 CNOT10 CNOT4 CNOT6 CNP CNTRL COASY COBLL1 COL12A1 COL3A1 COL4A1 COMMD6 COMT COPS2 COPS4 COPS7A COPZ1 COQ3 CORO1A CORO1C CPLANE1 CPS1 CPSF4 CPT2 CR1 CR2 CRBN CREB1 CREB3L4 CREB5 CRELD2 CRIP1 CRLS1 CRYBG2 CRYZ CSAD CSDE1 CSE1L CSF1 CSF3R CST3 CTDNEP1 CTNNB1 CTNND1 CTSA CTSB CTSD CTSW CUL1 CUL2 CUTA CUX1 CWC27 CX3CR1 CXXC1 CYB561 CYB561D1 CYB5B CYBC1 CYBRD1 CYP2D6 CYP2E1 CYP2W1 CYRIB CYTH1 D2HGDH DAB2 DAGLB DAP3 DAPK1 DAZAP1 DBNL DCAF1 DCAF6 DCAF8 DCBLD1 DCTN1 DCTN3 DCUN1D2 DDAH2 DDX1 DDX11 DDX19B DDX24 DDX39B DDX3X DDX5 DECR1 DEF8 DENND1C DENND3 DEPDC5 DERA DGCR2 DGKA DGLUCY DHCR7 DHX35 DIAPH1 DICER1 DIDO1 DIPK1A DIS3L2 DMAC2 DMAP1 DMTF1 DMTN DMXL2 DNA2 DNAAF11 DNAJB6 DNAJC11 DNAJC14 DNAJC21 DNAJC4 DNAJC6 DNAJC7 DNASE1L1 DNASE1L3 DNM1L DNM3 DOCK4 DOCK9 DOK1 DOK3 DOK7 DONSON DOP1A DPF2 DPP3 DPY19L4 DRC8 DRC9 DRG2 DSC1 DSN1 DTHD1 DTNB DTNBP1 DTX2 DTX3 DUS2 DUSP22 DYNC1LI2 DYRK1A DYRK1B DYSF EBF4 EBNA1BP2 ECHDC1 ECHDC2 ECSIT ECT2 EDAR EDEM2 EEA1 EEF1AKMT3 EEF1B2 EEF1D EFCAB5 EFTUD2 EGLN2 EHBP1 EI24 EIF1AD EIF2B4 EIF3C EIF3CL EIF3L EIF4A1 EIF4E3 EIF4ENIF1 EIF4G1 EIF4G3 EIF5A ELAPOR1 ELMO3 ELOC ELOF1 ELP2 ELP3 ELP5 EML4 EML5 EMSY ENO3 ENOSF1 ENSA ENTPD1 ENY2 EP400 EPB41 EPB41L2 EPB41L4A EPHX2 EPS15L1 EPS8 EPS8L2 ERBB2 ERBIN ERC1 ERCC6L ERGIC3 ERI2 ERRFI1 ERVK3-1 ETFBKMT ETV7 EVA1C EVPL EWSR1 EXO1 EXOC7 EXOSC2 EXOSC9 EYA3 EZH1 EZH2 F5 FAF2 FAH FAM111B FAM114A2 FAM131A FAM133B FAM135A FAM13A FAM156A FAM156B FAM193A FAM20B FAM217B FAM219A FAM3A FAM76A FANCA FANCL FBH1 FBXO46 FBXW11 FCGR3B FCGRT FCHO1 FCMR FCRL1 FDFT1 FDPS FGFR1 FGFRL1 FGGY FHL1 FIGNL1 FKBP1A FKTN FLACC1 FLII FLNB FLT4 FMN1 FMNL3 FMR1 FNBP1 FOCAD FOS FOSB FOXJ3 FOXP1 FPGS FPR1 FRMD8 FRS2 FRYL FUT8 FXR1 FXYD5 FYB1 FYCO1 FYRD1 GABBR1 GALE GALNS GALNT10 GALNT8 GAREM2 GASK1B GATD3 GBGT1 GCFC2 GCH1 GCNA GDF11 GDPD1 GEM GET4 GFM1 GFM2 GFOD2 GIGYF2 GIMAP1-GIMAP5 GIPC3 GIT1 GIT2 GK GLB1 GLI4 GLIPR1L2 GLYCTK GNE GNG2 GNPDA1 GOLGA6A GOLGA6L10 GOLGB1 GOLM2 GON4L GOSR2 GPANK1 GPR137 GPR146 GPR171 GPRASP1 GPSM3 GRAMD2B GRB10 GRIPAP1 GRSF1 GRTP1 GSDMB GSE1 GSKIP GSS GSTM1 GTF2A2 GTF2H1 GTF2H3 GTF2I GTF3C2 GTPBP2 GTPBP8 GUCY1A1 GYG1 H3-3B H6PD HACL1 HADH HAGHL HARS1 HARS2 HAS3 HAUS4 HAVCR1 HBS1L HCK HDAC6 HDHD5 HEATR5A HELLS HERC6 HEXD HGS HIPK1 HIRA HIVEP1 HLA-A HLA-DQB1 HLTF HMBS HMGB3 HMOX2 HNRNPA1 HNRNPAB HNRNPC HNRNPH1 HNRNPH2 HNRNPU HNRNPUL1 HPGD HPS5 HPSE HSDL2 HSP90AB1 HSPA8 HSPA9 HSPH1 HTATSF1 HTD2 HYOU1 IARS1 IBTK ICA1L ICAM2 ICAM3 IDUA IFI27 IFI30 IFI44L IFIT2 IFNAR2-IL10RB IFNGR1 IFT122 IFT54 IFT74 IFT80 IGF1R IKBKB IKBKG IKZF1 IKZF2 IKZF3 IL12RB1 IL12RB2 IL15RA IL17RC IL17RE IL1RAP IL2RA IL32 IL4R IL6R IL7 IL7R ILF3 ILKAP IMMP1L IMPDH1 INO80D INPP5A INPP5K INTS2 INTS6L INTS8 IP6K2 IPCEF1 IQCJ-SCHIP1 IQCN IRF1 IRF3 IRF7 IRF8 IRF9 IST1 ITGB1BP1 ITGB2 ITGB8 ITIH4 ITM2C ITPRID2 IVD JADE1 JAML JCHAIN JHY JMJD4 JMJD7-PLA2G4B JOSD2 JPT2 KALRN KANK1 KANSL2 KATNA1 KATNAL2 KCNA2 KCNC1 KCNH8 KCNIP2 KCNK17 KCTD17 KCTD6 KCTD7 KDM2B KDM5A KDM5B KDM5C KDM5D KDM6A KDSR KIAA0232 KIAA0586 KIAA0753 KIAA1671 KIAA1958 KIDINS220 KIF13B KIF21A KIF22 KIFAP3 KLC1 KLF7 KLHDC4 KLHL7 KLHL8 KLKB1 KPNB1 KRABD2 KRABD3 KRIT1 KRT10 KRT18 KRT5 KSR2 KTN1 L2HGDH L3MBTL3 LACC1 LAIR1 LAMTOR1 LARGE1 LARGE2 LARP4 LARP7 LAS1L LCP1 LDHB LDLR LEPR LETMD1 LGALS3BP LIG1 LILRA2 LILRB2 LIMA1 LIMK2 LIMS2 LIMS3 LIN54 LIN9 LIPT1 LLGL2 LMBR1 LMBR1L LMF1 LMLN LMO7 LONP1 LRCH4 LRP2BP LRRC14 LRRC27 LRRC37A3 LRRC42 LRRC61 LRRC8A LRRCC1 LRRFIP1 LRRFIP2 LRRIQ3 LRRN3 LSM12 LSP1 LTBP4 LTK LTO1 LY6E LYNX1 LYPLA1 LZIC MACF1 MADD MAEA MAN2C1 MANBA MAP1A MAP1LC3A MAP3K12 MAP3K14 MAP3K7 MAP3K7CL MAP3K9 MAP4 MAPDA MAPK14 MAPK8 MAPK9 MAPKBP1 MAPRE2 MARCHF6 MARF1 MARK2 MARVELD2 MAST2 MAST4 MATCAP1 MATK MATN2 MATR3 MBOAT7 MBP MCC MCCC1 MCCC2 MCF2L2 MCFD2 MCM10 MCM3 MCM8 MCPH1 MCRS1 MCTP1 MCTP2 MDC1 MDH1 MDH2 ME2 MED17 MED23 MED24 MED25 MEGF8 MEST METAP2 METTL15 METTL18 METTL23 METTL8 MEX3D MFGE8 MFN2 MFSD11 MFSD8 MGAT1 MGLL MGST2 MIB2 MICB MICOS13 MID2 MIDN MIEF2 MIER1 MITD1 MKNK1 MKRN1 MLF2 MLH1 MLST8 MLX MMD MME MMP28 MOB1B MOB3A MOGS MOK MON1B MON2 MORF4L1 MORF4L2 MPHOSPH6 MPI MPND MPP2 MPST MPZL3 MR1 MRFAP1 MRPL11 MRPL22 MRPL23 MRPL37 MRPL43 MRPL45 MRPL55 MRPS27 MS4A14 MSANTD1 MSANTD2 MSANTD3 MSH5 MSH6 MTA3 MTDH MTERF3 MTERF4 MTFR1L MTG2 MTHFR MTMR4 MTNAP1 MTRES1 MTRF1 MTX1 MTX3 MUTYH MVK MXI1 MXRA8 MYADM MYB MYBBP1A MYC MYD88 MYEF2 MYL6B MYO15B MYO5A MZF1 NAA10 NAA30 NAA50 NAA60 NAA80 NAB1 NAB2 NACA NAE1 NAGPA NAIP NAP1L1 NAPA NAPB NAPEPLD NAT10 NAT9 NAV1 NBPF11 NBPF26 NBR1 NCALD NCAPH NCAPH2 NCDN NCEH1 NCOA4 NCOA6 NCSTN NDFIP2 NDRG1 NDRG2 NDRG3 NDUFA6 NDUFAF7 NDUFB8 NDUFB9 NDUFC1 NDUFS1 NEDD1 NEDD4L NEDD9 NEIL1 NEK1 NEK11 NEK4 NEK6 NELFE NELL2 NF1 NF2 NFAT5 NFATC1 NFATC2 NFE2L1 NFE2L2 NFKBID NFKBIZ NFRKB NFS1 NFU1 NGDN NHERF1 NHLRC3 NHSL2 NIBAN2 NIBAN3 NICN1 NIF3L1 NIN NIPA2 NIPAL2 NKAPD1 NKIRAS1 NLRC5 NLRP3 NLRP6 NLRP7 NLRX1 NME2 NME4 NME6 NMNAT3 NMRK1 NOL8 NOLC1 NOMO1 NONO NOP16 NQO2 NR1H2 NR1H3 NR2C1 NR3C1 NRF1 NRL NRM NRP1 NSFL1C NSMCE1 NSRP1 NT5C3A NT5E NT5M NTAN1 NTAQ1 NTMT1 NUB1 NUBP2 NUDT16L1 NUDT2 NUDT4 NUDT5 NUMBL NUP153 NUP54 NUP62CL NUP85 NUP98 NUSAP1 NUTM2E NXPE3 NYAP1 OAZ2 OBSCN OCIAD1 OCRL OGA OGDH OGFOD2 OGG1 OLFM1 OPA1 OR1K1 ORAI3 ORC4 OS9 OSBPL2 OSBPL5 OSBPL9 OSGEPL1 OTUB1 OTUD4 OTUD5 OXSM P2RX5 P2RY11 P2RY6 P3H4 P4HB PABPC1 PABPC1L PACSIN2 PAFAH1B2 PAK4 PAM PAPLN PAQR6 PARP10 PARP9 PBRM1 PBX3 PCBP2 PCBP4 PCCA PCCB PCDH1 PCED1A PCGF5 PCSK1 PCSK5 PDCD6 PDE8A PDE9A PDGFD PDHA1 PDIK1L PDLIM2 PDLIM5 PDLIM7 PDP1 PDPR PDXDC1 PDXK PDZD4 PEDS1-UBE2V1 PELI2 PER1 PEX13 PEX5 PFDN1 PFDN5 PFKFB3 PFKM PGAP3 PGD PGLS PGM3 PGPEP1 PGRMC2 PHACTR2 PHB1 PHB2 PHC1 PHC2 PHETA1 PHF11 PHF12 PHF20L1 PHF23 PHF3 PHLDB1 PHLDB2 PHLPP2 PHOSPHO1 PHTF1 PHYHIP PI4KB PICALM PIEZO1 PIGG PIGN PIGT PIGV PIK3C2B PILRA PINX1 PIP5K1A PISD PITPNC1 PJA1 PKIG PKMYT1 PKN2 PLA2G4C PLAGL1 PLCB1 PLCB3 PLCD1 PLCD4 PLD2 PLD3 PLD4 PLEC PLEKHA2 PLEKHA7 PLEKHB1 PLEKHB2 PLEKHG3 PLEKHG4 PLEKHG5 PLEKHO2 PLIN3 PLK4 PLRG1 PLSCR1 PLXNA4 PLXNB2 PMEPA1 PML PMPCA PMS1 PMS2 PNKD PNKP PNPLA6 PNPLA8 POC1B POLD2 POLE POLH POLL POLM POLR1C POLR2H POLR2J3 POLR2M POLR3B POLR3E POLR3GL POM121 POMT1 POP1 POT1 POU2F1 POU5F1B PPA2 PPAN PPFIBP1 PPIG PPIP5K1 PPIP5K2 PPP1CB PPP1R12A PPP1R12B PPP1R18 PPP1R3E PPP2R5C PPP6R3 PPRC1 PRAG1 PRC1 PRDM2 PRKAG1 PRKAR1A PRKCB PRKCQ PRKCZ PRKD2 PRMT3 PRORP PRPF40B PRPF8 PRPS1 PRPSAP2 PRR13 PRR3 PRRC2C PRSS12 PRXL2B PSD PSEN1 PSEN2 PSENEN PSMA3 PSMB5 PSMC2 PSMC4 PSMD9 PSME2 PSME3 PSME3IP1 PTBP1 PTGR2 PTK2 PTK7 PTMA PTP4A2 PTPA PTPN13 PTPN22 PTPRC PTPRM PTPRO PUF60 PUM1 PUS3 PUS7L PWWP2B PXK PXN PXYLP1 PYCR1 PYHIN1 PYM1 QKI R3HDM2 RAB15 RAB30 RAB34 RAB37 RAB43 RAB5B RABAC1 RABEP1 RABEP2 RABEPK RABL2B RACGAP1 RACK1 RAD17 RAD18 RAD23B RAD51 RAD51C RAD51D RAE1 RALBP1 RALGPS1 RAN RAP1B RAP2C RAPGEF6 RAPGEFL1 RARA RASGEF1A RASGEF1B RASGRP2 RASGRP4 RASSF2 RBCK1 RBFA RBM14-RBM4 RBM15 RBM17 RBM23 RBM33 RBM34 RBM6 RBPJ RCAN3 RCBTB2 RCC1 RDH11 REXO2 REXO4 RFC4 RFESD RFTN1 RFX3 RFX5 RGPD1 RGPD5 RGPD6 RGPD8 RHBDD1 RHBDF2 RHNO1 RHOC RHOT1 RIBC1 RIC1 RIC3 RIC8A RIF1 RIMKLB RIPOR1 RIPOR2 RMC1 RMDN3 RNASEH2B RNF13 RNF145 RNF2 RNF20 RNF38 RNF4 RNFT2 RNMT RNPS1 RO60 ROR2 RORB RPA3 RPAP1 RPGR RPL10 RPL12 RPL15 RPL22L1 RPL23A RPL3 RPL31 RPL32 RPL36A-HNRNPH2 RPL38 RPL6 RPL7 RPL9 RPP40 RPS10 RPS14 RPS15 RPS18 RPS2 RPS20 RPS24 RPS3A RPS6 RPS6KA1 RPS6KA2 RPS6KA3 RPS6KA4 RPS6KC1 RPS9 RSBN1 RSRC1 RTEL1 RTF2 RTN2 RTN3 RTTN RUBCNL RUFY1 RUFY2 RUNX2 RUSC1 RYR1 S100A4 S100Z SAAL1 SALL2 SAMD4A SAMD4B SAMD9L SANBR SAP18 SAP30BP SARDH SAT1 SAXO4 SBNO2 SCAMP4 SCAND1 SCAPER SCLT1 SCML1 SCYL3 SDCBP SDR39U1 SEC14L1 SEC14L2 SEC16A SEC61A2 SECISBP2L SECTM1 SEH1L SELENOI SELENOM SEMA4D SEMA4F SEMA6C SENP5 SENP6 SEPTIN2 SEPTIN7 SEPTIN9 SERAC1 SERP1 SERPINB8 SERPINE2 SERPING1 SETD3 SETDB1 SH2B1 SH2D3C SH3BP2 SHISA5 SHKBP1 SHPRH SIGIRR SIGLEC10 SIN3A SIPA1L1 SIPA1L2 SIRAL2 SIRPB1 SIRPG SIRT6 SIX5 SKIL SLAIN1 SLAMF7 SLBP SLC10A3 SLC12A6 SLC14A1 SLC16A7 SLC23A3 SLC24A4 SLC25A10 SLC25A22 SLC25A29 SLC25A3 SLC25A30 SLC25A38 SLC25A39 SLC25A45 SLC26A6 SLC27A3 SLC29A1 SLC29A2 SLC2A6 SLC30A6 SLC35A2 SLC35A3 SLC35H1 SLC37A3 SLC38A5 SLC38A6 SLC38A9 SLC39A1 SLC39A13 SLC39A9 SLC3A1 SLC3A2 SLC43A3 SLC44A1 SLC49A3 SLC4A1AP SLC4A5 SLC4A8 SLC52A2 SLC61A1 SLC66A1 SLC6A6 SLC7A2 SLC7A6 SLC8B1 SLC9A6 SLCO5A1 SLFN13 SLMAP SLX1B SMARCA1 SMARCB1 SMARCC2 SMARCD2 SMARCE1 SMC4 SMCO4 SMG1 SMG6 SMG7 SMIM20 SMIM8 SMN2 SMOX SMPD3 SMS SMUG1 SMURF1 SNED1 SNRNP27 SNX1 SNX10 SNX11 SNX14 SNX16 SOS1 SP100 SP3 SPART SPATA13 SPATA20 SPATA24 SPATS2L SPEF2 SPG21 SPG7 SPHK2 SPICE1 SPIN3 SPINT2 SPOCK2 SPON2 SPRTN SPSB2 SPTAN1 SQLE SREBF1 SRP54 SRP72 SRPK2 SRSF2 SRSF5 SSBP2 SSR2 SSR4 SSX2IP ST3GAL3 ST3GAL4 ST3GAL5 ST6GAL1 ST6GALNAC6 ST7 STAC3 STAMBP STARD3 STARD4 STAT6 STIMATE-MUSTN1 STK24 STK25 STK26 STK36 STK4 STMN1 STON1 STRADA STT3A STUB1 STX3 STX5 STXBP1 SUB1 SUCLA2 SUMF1 SUMO1 SUN1 SUOX SUPT5H SUSD3 SWAP70 SWT1 SYF2 SYK SYMPK SYNE1 SYNGAP1 SYNRG SYPL1 SYTL2 TADA2A TAF1A TAF1C TAF6 TALDO1 TANGO2 TAOK2 TAP2 TARDBP TARS3 TATDN2 TATDN3 TAX1BP3 TBC1D1 TBC1D13 TBC1D15 TBC1D17 TBC1D2 TBC1D24 TBC1D31 TBC1D3H TBC1D4 TBCB TBCD TBCK TBL1XR1 TBX19 TBXT TCAF2 TCF12 TCF20 TCF3 TCF4 TCF7L2 TCOF1 TCP1 TDG TDP1 TDRD1 TEDC1 TEN1 TENT2 TENT5A TES TESMIN TEX264 TEX30 TEX9 TFEB TFEC TFG TFR2 TGIF2 THAP6 THOC2 THOC3 THOC5 THOC6 THRA THSD1 THTPA THUMPD3 TIMM50 TIMM9 TJAP1 TK2 TLCD4-RWDD3 TLE3 TLK2 TLR4 TLR5 TLR8 TM4SF19 TM7SF2 TM9SF1 TMBIM1 TMBIM4 TMBIM6 TMC6 TMCO1 TMED7-TICAM2 TMEM116 TMEM143 TMEM168 TMEM175 TMEM176B TMEM177 TMEM192 TMEM201 TMEM219 TMEM41A TMEM53 TMEM63B TMEM87A TMEM9 TMEM91 TMEM94 TMEM9B TMPRSS5 TMSB4X TMTC1 TMTC2 TMUB2 TNFRSF11A TNFRSF25 TNFSF10 TNIP1 TNPO1 TNPO3 TNRC6A TNXB TOGARAM1 TOP6BL TOR1AIP1 TOX2 TP53I11 TPM1 TPM2 TPP1 TPRA1 TPT1 TRAF3IP3 TRAF5 TRAPPC3 TRAPPC6A TREX1 TRIB2 TRIM16 TRIM2 TRIM22 TRIM3 TRIM39 TRIM68 TRIO TRIP10 TRIP11 TRIT1 TRMT6 TRMT61A TRMU TRRAP TSC1 TSC2 TSC22D1 TSC22D3 TSEN15 TSEN2 TSEN34 TSLIG1 TSPAN32 TST TTC1 TTC24 TTC3 TTC39B TTF2 TTI2 TTK TTLL3 TUBA4A TUBA8 TUBB TUBD1 TUBGCP2 TUFT1 TULP3 TVP23C TXNL4A TXNRD1 TXNRD2 TYW1 UAP1 UBA3 UBA52 UBAP2 UBAP2L UBASH3A UBE2E3 UBE2F UBE2J2 UBE2Q2 UBE2V1 UBE3A UBL7 UBN1 UBR4 UBXN1 UBXN11 UBXN8 UCHL5 UCK1 UCP2 UGP2 UIMC1 ULK3 UPF2 UPRT UQCRB UROD USP1 USP19 USP21 USP25 USP32 USP42 USP8 UTP4 UTS2 UTY UVSSA VAPB VARS2 VAV2 VCF2 VDAC2 VDR VMO1 VPS16 VPS26A VPS45 VWA5A WAC WARS1 WASF3 WASHC2C WDCP WDFY3 WDR18 WDR20 WDR25 WDR35 WDR38 WDR41 WDR44 WDR45 WDR47 WDR53 WDR6 WDR90 WDR91 WDSUB1 WIZ WNT10B WSB1 WWC2 XNDC1N XPNPEP1 XRCC4 XRCC6 XRN1 YES1 YIPF3 YIPF6 YPEL5 YTHDF2 YTHDF3 YY1AP1 ZBTB10 ZBTB16 ZBTB17 ZBTB21 ZBTB22 ZBTB26 ZBTB35 ZBTB40 ZBTB45 ZBTB46 ZC3H10 ZC3H11A ZC3H14 ZC3H7A ZC3H8 ZC3HC1 ZCCHC10 ZCCHC17 ZDHHC16 ZEB1 ZEB2 ZFAND2B ZFAND6 ZFAT ZFP69B ZFP90 ZFYVE1 ZFYVE16 ZFYVE19 ZFYVE27 ZFYVE28 ZFYVE9 ZGPAT ZGRF1 ZHX3 ZIK1 ZKSCAN5 ZMAT1 ZMYM1 ZMYM2 ZMYM3 ZMYND10 ZMYND11 ZMYND8 ZNF10 ZNF12 ZNF133 ZNF142 ZNF143 ZNF148 ZNF155 ZNF16 ZNF160 ZNF180 ZNF184 ZNF185 ZNF19 ZNF195 ZNF197 ZNF200 ZNF202 ZNF207 ZNF211 ZNF227 ZNF234 ZNF239 ZNF248 ZNF253 ZNF254 ZNF28 ZNF281 ZNF282 ZNF322 ZNF324B ZNF334 ZNF343 ZNF346 ZNF385A ZNF418 ZNF419 ZNF43 ZNF432 ZNF439 ZNF440 ZNF446 ZNF461 ZNF468 ZNF473 ZNF493 ZNF502 ZNF516 ZNF517 ZNF529 ZNF530 ZNF532 ZNF544 ZNF546 ZNF550 ZNF559 ZNF568 ZNF57 ZNF570 ZNF571 ZNF576 ZNF577 ZNF582 ZNF587 ZNF589 ZNF615 ZNF638 ZNF641 ZNF644 ZNF655 ZNF667 ZNF682 ZNF683 ZNF691 ZNF692 ZNF7 ZNF700 ZNF701 ZNF711 ZNF714 ZNF724 ZNF761 ZNF772 ZNF778 ZNF780B ZNF793 ZNF800 ZNF81 ZNF83 ZNF839 ZNF841 ZNF846 ZNF85 ZNF850 ZNF875 ZNG1A ZNG1F ZSCAN29 ZSCAN9 ZSWIM8 ZWINT ZYX ZZZ3

Column: peerj-08-8911-s009.xlsx-mRNA-Unnamed_2
Genes (2207): AAAS AASDH AASS AATF ABCA2 ABCB7 ABCB9 ABCC1 ABCC4 ABCC5 ABCF3 ABCG8 ABHD2 ABHD3 ABHD5 ABI1 ABL2 ABO ACAA2 ACACA ACACB ACAD10 ACADVL ACBD5 ACIN1 ACSF3 ACSL1 ACSL4 ACSL5 ACTG1 ACTN1 ACTR1A ACY1 ADA2 ADAM12 ADAMTS10 ADAT2 ADD1 ADGRA3 ADGRB3 ADGRE1 ADGRE2 ADGRG1 ADIPOR1 ADNP ADORA2A ADPRH AFF3 AGAP3 AGAP5 AGBL2 AGER AGFG1 AGO2 AGO3 AGPAT1 AGTPBP1 AGTRAP AHCYL2 AHDC1 AHSA1 AIFM3 AJAP1 AK6 AKAP1 AKAP13 AKAP8L AKAP9 AKIP1 AKT1 AKT2 AKTIP ALCAM ALDH3A2 ALDOA ALG13 ALG8 ALKBH2 ALKBH6 ALPK1 AMBRA1 AMDHD2 AMMECR1 AMN1 AMOT AMPD2 AMT AMY2A AMZ2 ANAPC10 ANAPC11 ANAPC13 ANAPC15 ANAPC16 ANGEL2 ANGPTL6 ANKFY1 ANKHD1 ANKLE1 ANKMY1 ANKRD16 ANKRD20A1 ANKRD26 ANKS3 ANKS6 ANKZF1 AOPEP AP1B1 AP1G1 AP2B1 AP2M1 AP3B1 AP3D1 AP4M1 APAF1 APBA2 APBB1 APBB3 APEH APEX1 API5 APOE APOM APOOL APTX ARFRP1 ARHGAP11B ARHGAP26 ARHGAP32 ARHGAP5 ARHGAP9 ARHGDIB ARHGEF11 ARHGEF12 ARHGEF3 ARHGEF7 ARHGEF9 ARID1A ARID1B ARID2 ARL5A ARMC2 ARMCX5 ARNT ARPC1B ARPP19 ARSB ASAH1 ASAH2B ASAP1 ASB3 ASB8 ASIC3 ASMTL ASPDH ASPH ASXL1 ATAT1 ATF7 ATG16L1 ATG4A ATG4B ATG4C ATG5 ATG9A ATL2 ATM ATOSB ATP13A2 ATP13A4 ATP2A2 ATP2C1 ATP5MC1 ATP5MK ATP6AP2 ATP6V0A1 ATP6V0E2 ATP6V1E1 ATP6V1H ATP7A ATP8B3 ATXN2 ATXN2L ATXN3 ATXN7L3 AUTS2 AVL9 AZI2 B3GAT3 B3GNT4 BABAM2 BACH2 BAG6 BAIAP2 BANK1 BARD1 BAZ2B BBC3 BBS1 BBS4 BBS5 BBS9 BCAT2 BCL11A BCL2L1 BCL2L11 BCL2L12 BCL2L13 BCL2L14 BCL7B BCLAF1 BCOR BCR BCS1L BEND3 BICDL2 BIN1 BIRC2 BIRC3 BIRC5 BIVM BIVM-ERCC5 BKGD BLTP1 BMAL1 BMERB1 BMP2K BNIP2 BORA BPHL BPNT1 BRD8 BRF1 BRIP1 BROX BSCL2 BST1 BTBD3 BTBD8 BTF3 BTK BTN2A2 BTN3A2 BTN3A3 BTRC BUB1B-PAK6 BUD23 BZW1 C11orf71 C14orf93 C18orf54 C19orf12 C1QB C1QC C2 C20orf204 C21orf91 C2CD5 C2orf42 C5orf24 C5orf63 C6orf163 C6orf62 C8orf58 C9orf72 CABIN1 CACFD1 CACNA1H CACNA2D2 CACNB3 CACTIN CACYBP CALCB CALCOCO1 CALCOCO2 CAMK2G CAMKK2 CAMSAP2 CAMTA2 CANX CAP1 CAPG CAPN10 CAPN15 CARF CASK CASP10 CASP2 CASP7 CAST CATSPERG CBFA2T2 CBFA2T3 CBLB CC2D1A CCAR1 CCDC107 CCDC117 CCDC12 CCDC124 CCDC125 CCDC138 CCDC32 CCDC43 CCDC57 CCDC66 CCDC82 CCDC88A CCDC91 CCHCR1 CCM2 CCNB1IP1 CCND3 CCNE2 CCNG1 CCR2 CCT3 CCT4 CCT7 CD101 CD14 CD151 CD300LF CD302 CD40LG CD44 CD46 CD55 CD86 CD8A CDC14A CDC14B CDC16 CDC20 CDC27 CDC37 CDC42BPA CDC42EP3 CDC42SE2 CDC45 CDCA2 CDCA7L CDH24 CDH4 CDHR5 CDIN1 CDK11B CDK16 CDK19 CDK2 CDK20 CDK2AP1 CDK5RAP1 CDK5RAP2 CDK5RAP3 CDKL5 CDKN2D CDKN3 CDPF1 CENPN CEP120 CEP131 CEP170B CEP250 CEP57 CEP57L1 CEP78 CERS2 CERT1 CES1 CFAP45 CFAP68 CFAP92 CFLAR CHD1L CHD2 CHD3 CHD4 CHD8 CHD9 CHEK2 CHGA CHI3L1 CHI3L2 CHID1 CHST15 CIAPIN1 CIMAP1B CIP2A CIRBP CKAP2 CLASP1 CLCC1 CLCN3 CLDND1 CLEC12A CLEC7A CLIP1 CLMB CLN3 CLN5 CLU CMKLR1 CMTM2 CNBP CNKSR2 CNN2 CNOT10 CNOT4 CNOT6 CNP CNTRL COASY COBLL1 COL12A1 COL3A1 COL4A1 COMMD6 COMT COPS2 COPS4 COPS7A COPZ1 COQ3 CORO1A CORO1C CPLANE1 CPS1 CPSF4 CPT2 CR1 CR2 CRBN CREB1 CREB3L4 CREB5 CRELD2 CRIP1 CRLS1 CRYBG2 CRYZ CSAD CSDE1 CSE1L CSF1 CSF3R CST3 CTDNEP1 CTNNB1 CTNND1 CTSA CTSB CTSD CTSW CUL1 CUL2 CUTA CUX1 CWC27 CX3CR1 CXXC1 CYB561 CYB561D1 CYB5B CYBC1 CYBRD1 CYP2D6 CYP2E1 CYP2W1 CYRIB CYTH1 D2HGDH DAB2 DAGLB DAP3 DAPK1 DAZAP1 DBNL DCAF1 DCAF6 DCAF8 DCBLD1 DCTN1 DCTN3 DCUN1D2 DDAH2 DDX1 DDX11 DDX19B DDX24 DDX39B DDX3X DDX5 DECR1 DEF8 DENND1C DENND3 DEPDC5 DERA DGCR2 DGKA DGLUCY DHCR7 DHX35 DIAPH1 DICER1 DIDO1 DIPK1A DIS3L2 DMAC2 DMAP1 DMTF1 DMTN DMXL2 DNA2 DNAAF11 DNAJB6 DNAJC11 DNAJC14 DNAJC21 DNAJC4 DNAJC6 DNAJC7 DNASE1L1 DNASE1L3 DNM1L DNM3 DOCK4 DOCK9 DOK1 DOK3 DOK7 DONSON DOP1A DPF2 DPP3 DPY19L4 DRC8 DRC9 DRG2 DSC1 DSN1 DTHD1 DTNB DTNBP1 DTX2 DTX3 DUS2 DUSP22 DYNC1LI2 DYRK1A DYRK1B DYSF EBF4 EBNA1BP2 ECHDC1 ECHDC2 ECSIT ECT2 EDAR EDEM2 EEA1 EEF1AKMT3 EEF1B2 EEF1D EFCAB5 EFTUD2 EGLN2 EHBP1 EI24 EIF1AD EIF2B4 EIF3C EIF3CL EIF3L EIF4A1 EIF4E3 EIF4ENIF1 EIF4G1 EIF4G3 EIF5A ELAPOR1 ELMO3 ELOC ELOF1 ELP2 ELP3 ELP5 EML4 EML5 EMSY ENO3 ENOSF1 ENSA ENTPD1 ENY2 EP400 EPB41 EPB41L2 EPB41L4A EPHX2 EPS15L1 EPS8 EPS8L2 ERBB2 ERBIN ERC1 ERCC6L ERGIC3 ERI2 ERRFI1 ERVK3-1 ETFBKMT ETV7 EVA1C EVPL EWSR1 EXO1 EXOC7 EXOSC2 EXOSC9 EYA3 EZH1 EZH2 F5 FAF2 FAH FAM111B FAM114A2 FAM131A FAM133B FAM135A FAM13A FAM156A FAM156B FAM193A FAM20B FAM217B FAM219A FAM3A FAM76A FANCA FANCL FBH1 FBXO46 FBXW11 FCGR3B FCGRT FCHO1 FCMR FCRL1 FDFT1 FDPS FGFR1 FGFRL1 FGGY FHL1 FIGNL1 FKBP1A FKTN FLACC1 FLII FLNB FLT4 FMN1 FMNL3 FMR1 FNBP1 FOCAD FOS FOSB FOXJ3 FOXP1 FPGS FPR1 FRMD8 FRS2 FRYL FUT8 FXR1 FXYD5 FYB1 FYCO1 FYRD1 GABBR1 GALE GALNS GALNT10 GALNT8 GAREM2 GASK1B GATD3 GBGT1 GCFC2 GCH1 GCNA GDF11 GDPD1 GEM GET4 GFM1 GFM2 GFOD2 GIGYF2 GIMAP1-GIMAP5 GIPC3 GIT1 GIT2 GK GLB1 GLI4 GLIPR1L2 GLYCTK GNE GNG2 GNPDA1 GOLGA6A GOLGA6L10 GOLGB1 GOLM2 GON4L GOSR2 GPANK1 GPR137 GPR146 GPR171 GPRASP1 GPSM3 GRAMD2B GRB10 GRIPAP1 GRSF1 GRTP1 GSDMB GSE1 GSKIP GSS GSTM1 GTF2A2 GTF2H1 GTF2H3 GTF2I GTF3C2 GTPBP2 GTPBP8 GUCY1A1 GYG1 H3-3B H6PD HACL1 HADH HAGHL HARS1 HARS2 HAS3 HAUS4 HAVCR1 HBS1L HCK HDAC6 HDHD5 HEATR5A HELLS HERC6 HEXD HGS HIPK1 HIRA HIVEP1 HLA-A HLA-DQB1 HLTF HMBS HMGB3 HMOX2 HNRNPA1 HNRNPAB HNRNPC HNRNPH1 HNRNPH2 HNRNPU HNRNPUL1 HPGD HPS5 HPSE HSDL2 HSP90AB1 HSPA8 HSPA9 HSPH1 HTATSF1 HTD2 HYOU1 IARS1 IBTK ICA1L ICAM2 ICAM3 IDUA IFI27 IFI30 IFI44L IFIT2 IFNGR1 IFT122 IFT54 IFT74 IFT80 IGF1R IKBKB IKBKG IKZF1 IKZF2 IKZF3 IL12RB1 IL12RB2 IL15RA IL17RC IL17RE IL1RAP IL2RA IL32 IL4R IL6R IL7 IL7R ILF3 ILKAP IMMP1L IMPDH1 INO80D INPP5A INPP5K INTS2 INTS6L INTS8 IP6K2 IPCEF1 IQCJ-SCHIP1 IQCN IRF1 IRF3 IRF7 IRF8 IRF9 IST1 ITGB1BP1 ITGB2 ITGB8 ITIH4 ITM2C ITPRID2 IVD JADE1 JAML JCHAIN JHY JMJD4 JMJD7-PLA2G4B JOSD2 JPT2 KALRN KANK1 KANSL2 KATNA1 KATNAL2 KCNA2 KCNC1 KCNH8 KCNIP2 KCNK17 KCTD17 KCTD6 KCTD7 KDM2B KDM5A KDM5B KDM5C KDM5D KDM6A KDSR KIAA0232 KIAA0586 KIAA0753 KIAA1671 KIAA1958 KIDINS220 KIF13B KIF21A KIF22 KIFAP3 KLC1 KLF7 KLHDC4 KLHL7 KLHL8 KLKB1 KPNB1 KRABD2 KRABD3 KRIT1 KRT10 KRT18 KRT5 KSR2 KTN1 L2HGDH L3MBTL3 LACC1 LAIR1 LAMTOR1 LARGE1 LARGE2 LARP4 LARP7 LAS1L LCP1 LDHB LDLR LEPR LETMD1 LGALS3BP LIG1 LILRA2 LILRB2 LIMA1 LIMK2 LIMS2 LIMS3 LIN54 LIN9 LIPT1 LLGL2 LMBR1 LMBR1L LMF1 LMLN LMO7 LONP1 LRCH4 LRP2BP LRRC14 LRRC27 LRRC37A3 LRRC42 LRRC61 LRRC8A LRRCC1 LRRFIP1 LRRFIP2 LRRIQ3 LRRN3 LSM12 LSP1 LTBP4 LTK LTO1 LY6E LYNX1 LYPLA1 LZIC MACF1 MADD MAEA MAN2C1 MANBA MAP1A MAP1LC3A MAP3K12 MAP3K14 MAP3K7 MAP3K7CL MAP3K9 MAP4 MAPDA MAPK14 MAPK8 MAPK9 MAPKBP1 MAPRE2 MARF1 MARK2 MARVELD2 MAST2 MAST4 MATCAP1 MATK MATN2 MATR3 MBOAT7 MBP MCC MCCC1 MCCC2 MCF2L2 MCFD2 MCM10 MCM3 MCM8 MCPH1 MCRS1 MCTP1 MCTP2 MDC1 MDH1 MDH2 ME2 MED17 MED23 MED24 MED25 MEGF8 MEST METAP2 METTL15 METTL18 METTL23 METTL8 MEX3D MFGE8 MFN2 MFSD11 MFSD8 MGAT1 MGLL MGST2 MIB2 MICB MICOS13 MID2 MIDN MIEF2 MIER1 MITD1 MKNK1 MKRN1 MLF2 MLH1 MLST8 MLX MMD MME MMP28 MOB1B MOB3A MOGS MOK MON1B MON2 MORF4L1 MORF4L2 MPHOSPH6 MPI MPND MPP2 MPST MPZL3 MR1 MRFAP1 MRPL11 MRPL22 MRPL23 MRPL37 MRPL43 MRPL45 MRPL55 MRPS27 MS4A14 MSANTD1 MSANTD2 MSANTD3 MSH5 MSH6 MTA3 MTDH MTERF3 MTERF4 MTFR1L MTG2 MTHFR MTMR4 MTNAP1 MTRES1 MTRF1 MTX1 MTX3 MUTYH MVK MXI1 MXRA8 MYADM MYB MYBBP1A MYC MYD88 MYEF2 MYL6B MYO15B MYO5A MZF1 NAA10 NAA30 NAA50 NAA60 NAA80 NAB1 NAB2 NACA NAE1 NAGPA NAIP NAP1L1 NAPA NAPB NAPEPLD NAT10 NAT9 NAV1 NBL1 NBPF11 NBPF26 NBR1 NCALD NCAPH NCAPH2 NCDN NCEH1 NCOA4 NCOA6 NCSTN NDFIP2 NDRG1 NDRG2 NDRG3 NDUFA6 NDUFAF7 NDUFB8 NDUFB9 NDUFC1 NDUFS1 NEDD1 NEDD4L NEDD9 NEIL1 NEK1 NEK11 NEK4 NEK6 NELFE NELL2 NF1 NF2 NFAT5 NFATC1 NFATC2 NFE2L1 NFE2L2 NFKBID NFKBIZ NFRKB NFS1 NFU1 NGDN NHERF1 NHLRC3 NHSL2 NIBAN2 NIBAN3 NICN1 NIF3L1 NIN NIPA2 NIPAL2 NKAPD1 NKIRAS1 NLRC5 NLRP3 NLRP6 NLRP7 NLRX1 NME2 NME4 NME6 NMNAT3 NMRK1 NOL8 NOLC1 NOMO1 NONO NOP16 NQO2 NR1H2 NR1H3 NR2C1 NR3C1 NRF1 NRL NRM NRP1 NSFL1C NSMCE1 NSRP1 NT5C3A NT5E NT5M NTAN1 NTAQ1 NTMT1 NUB1 NUBP2 NUDT16L1 NUDT2 NUDT4 NUDT5 NUMBL NUP153 NUP54 NUP62CL NUP85 NUP98 NUSAP1 NUTM2E NXPE3 NYAP1 OAZ2 OBSCN OCIAD1 OCRL OGA OGDH OGFOD2 OGG1 OLFM1 OPA1 OR1K1 ORAI3 ORC4 OS9 OSBPL2 OSBPL5 OSBPL9 OSGEPL1 OTUB1 OTUD4 OTUD5 OXSM P2RX5 P2RY11 P2RY6 P3H4 P4HB PABPC1 PABPC1L PACSIN2 PAFAH1B2 PAK4 PAM PAPLN PAQR6 PARP10 PARP9 PBRM1 PBX3 PCBP2 PCBP4 PCCA PCCB PCDH1 PCED1A PCGF5 PCSK1 PCSK5 PDCD6 PDE8A PDE9A PDGFD PDHA1 PDIK1L PDLIM2 PDLIM5 PDLIM7 PDP1 PDPR PDXDC1 PDXK PDZD4 PEDS1-UBE2V1 PELI2 PER1 PEX13 PEX5 PFDN1 PFDN5 PFKFB3 PFKM PGAP3 PGD PGLS PGM3 PGPEP1 PGRMC2 PHACTR2 PHB1 PHB2 PHC1 PHC2 PHETA1 PHF11 PHF12 PHF20L1 PHF23 PHF3 PHLDB1 PHLDB2 PHLPP2 PHOSPHO1 PHTF1 PHYHIP PI4KB PICALM PIEZO1 PIGG PIGN PIGT PIGV PIK3C2B PILRA PINX1 PIP5K1A PISD PITPNC1 PJA1 PKIG PKMYT1 PKN2 PLA2G4C PLAGL1 PLCB1 PLCB3 PLCD1 PLCD4 PLD2 PLD3 PLD4 PLEC PLEKHA2 PLEKHA7 PLEKHB1 PLEKHB2 PLEKHG3 PLEKHG4 PLEKHG5 PLEKHO2 PLIN3 PLK4 PLRG1 PLSCR1 PLXNA4 PLXNB2 PMEPA1 PML PMPCA PMS1 PMS2 PNKD PNKP PNPLA6 PNPLA8 POC1B POLD2 POLE POLH POLL POLM POLR1C POLR2H POLR2J3 POLR2M POLR3B POLR3E POLR3GL POM121 POMT1 POP1 POT1 POU2F1 POU5F1B PPA2 PPAN PPFIBP1 PPIG PPIP5K1 PPIP5K2 PPP1CB PPP1R12A PPP1R12B PPP1R18 PPP1R3E PPP2R5C PPP6R3 PPRC1 PRAG1 PRC1 PRDM2 PRKAG1 PRKAR1A PRKCB PRKCQ PRKCZ PRKD2 PRMT3 PRORP PRPF40B PRPF8 PRPS1 PRPSAP2 PRR13 PRR3 PRRC2C PRSS12 PRXL2B PSD PSEN1 PSEN2 PSENEN PSMA3 PSMB5 PSMC2 PSMC4 PSMD9 PSME2 PSME3 PSME3IP1 PTBP1 PTGR2 PTK2 PTK7 PTMA PTP4A2 PTPA PTPN13 PTPN22 PTPRC PTPRM PTPRO PUF60 PUM1 PUS3 PUS7L PWWP2B PXK PXN PXYLP1 PYCR1 PYHIN1 PYM1 QKI R3HDM2 RAB15 RAB30 RAB34 RAB37 RAB43 RAB5B RABAC1 RABEP1 RABEP2 RABEPK RABL2B RACGAP1 RACK1 RAD17 RAD18 RAD23B RAD51 RAD51C RAD51D RAE1 RALBP1 RALGPS1 RAN RAP1B RAP2C RAPGEF6 RAPGEFL1 RARA RASGEF1A RASGEF1B RASGRP2 RASGRP4 RASSF2 RBCK1 RBFA RBM14-RBM4 RBM15 RBM17 RBM23 RBM33 RBM34 RBM6 RBPJ RCAN3 RCBTB2 RCC1 RDH11 REXO2 REXO4 RFC4 RFESD RFTN1 RFX3 RFX5 RGPD1 RGPD5 RGPD6 RGPD8 RHBDD1 RHBDF2 RHNO1 RHOC RHOT1 RIBC1 RIC1 RIC3 RIC8A RIF1 RIMKLB RIPOR1 RIPOR2 RMC1 RMDN3 RNASEH2B RNF13 RNF145 RNF2 RNF20 RNF38 RNF4 RNFT2 RNMT RNPS1 RO60 ROR2 RORB RPA3 RPAP1 RPGR RPL10 RPL12 RPL15 RPL22L1 RPL23A RPL3 RPL31 RPL32 RPL36A-HNRNPH2 RPL38 RPL6 RPL7 RPL9 RPP40 RPS10 RPS14 RPS15 RPS18 RPS2 RPS20 RPS24 RPS3A RPS6 RPS6KA1 RPS6KA2 RPS6KA3 RPS6KA4 RPS6KC1 RPS9 RSBN1 RSRC1 RTEL1 RTF2 RTN2 RTN3 RTTN RUBCNL RUFY1 RUFY2 RUNX2 RUSC1 RYR1 S100A4 S100Z SAAL1 SALL2 SAMD4A SAMD4B SAMD9L SANBR SAP18 SAP30BP SARDH SAT1 SAXO4 SBNO2 SCAMP4 SCAND1 SCAPER SCLT1 SCML1 SCYL3 SDCBP SDR39U1 SEC14L1 SEC14L2 SEC16A SEC61A2 SECISBP2L SECTM1 SEH1L SELENOI SELENOM SEMA4D SEMA4F SEMA6C SENP5 SENP6 SEPTIN7 SEPTIN9 SERAC1 SERP1 SERPINB8 SERPINE2 SERPING1 SETD3 SETDB1 SH2B1 SH2D3C SH3BP2 SHISA5 SHKBP1 SHPRH SIGIRR SIGLEC10 SIN3A SIPA1L1 SIPA1L2 SIRAL2 SIRPB1 SIRPG SIRT6 SIX5 SKIL SLAIN1 SLAMF7 SLBP SLC10A3 SLC12A6 SLC14A1 SLC16A7 SLC23A3 SLC24A4 SLC25A10 SLC25A22 SLC25A29 SLC25A3 SLC25A30 SLC25A38 SLC25A39 SLC25A45 SLC26A6 SLC27A3 SLC29A1 SLC29A2 SLC2A6 SLC30A6 SLC35A2 SLC35A3 SLC35H1 SLC37A3 SLC38A5 SLC38A6 SLC38A9 SLC39A1 SLC39A13 SLC39A9 SLC3A1 SLC3A2 SLC43A3 SLC44A1 SLC49A3 SLC4A1AP SLC4A5 SLC4A8 SLC52A2 SLC61A1 SLC66A1 SLC6A6 SLC7A2 SLC7A6 SLC8B1 SLC9A6 SLCO5A1 SLFN13 SLMAP SLX1B SMARCA1 SMARCB1 SMARCC2 SMARCD2 SMARCE1 SMC4 SMCO4 SMG1 SMG6 SMG7 SMIM20 SMIM8 SMN2 SMOX SMPD3 SMS SMUG1 SMURF1 SNED1 SNRNP27 SNX1 SNX10 SNX11 SNX14 SNX16 SOD2 SOS1 SP100 SP3 SPART SPATA13 SPATA20 SPATA24 SPATS2L SPEF2 SPG21 SPG7 SPHK2 SPICE1 SPIN3 SPINT2 SPOCK2 SPON2 SPRTN SPSB2 SPTAN1 SQLE SREBF1 SRP54 SRP72 SRPK2 SRSF2 SRSF5 SSBP2 SSR2 SSR4 SSX2IP ST3GAL3 ST3GAL4 ST3GAL5 ST6GAL1 ST6GALNAC6 ST7 STAC3 STAMBP STARD3 STARD4 STAT6 STIMATE-MUSTN1 STK24 STK25 STK26 STK36 STK4 STMN1 STON1 STRADA STT3A STUB1 STX3 STX5 STXBP1 SUB1 SUCLA2 SUMF1 SUMO1 SUN1 SUOX SUPT5H SUSD3 SWAP70 SWT1 SYF2 SYK SYMPK SYNE1 SYNGAP1 SYNRG SYPL1 SYTL2 TADA2A TAF1A TAF1C TAF6 TALDO1 TANGO2 TAOK2 TAP2 TARDBP TARS3 TATDN2 TATDN3 TAX1BP3 TBC1D1 TBC1D13 TBC1D15 TBC1D17 TBC1D2 TBC1D24 TBC1D31 TBC1D3H TBC1D4 TBC1D7 TBCB TBCD TBCE TBCK TBL1XR1 TBX19 TBXT TCAF2 TCF12 TCF20 TCF3 TCF4 TCF7L2 TCOF1 TCP1 TDG TDP1 TDRD1 TEDC1 TEN1 TENT2 TENT5A TES TESMIN TEX264 TEX30 TEX9 TFEB TFEC TFG TFR2 TGIF2 THAP6 THOC2 THOC3 THOC5 THOC6 THRA THSD1 THTPA THUMPD3 TIMM50 TIMM9 TJAP1 TK2 TLCD4-RWDD3 TLE3 TLK2 TLR4 TLR5 TLR8 TM4SF19 TM7SF2 TM9SF1 TMBIM1 TMBIM4 TMBIM6 TMC6 TMCO1 TMED7-TICAM2 TMEM116 TMEM143 TMEM168 TMEM175 TMEM176B TMEM177 TMEM192 TMEM201 TMEM219 TMEM41A TMEM53 TMEM63B TMEM87A TMEM9 TMEM91 TMEM94 TMEM9B TMPRSS5 TMSB4X TMTC1 TMTC2 TMUB2 TNFRSF11A TNFRSF25 TNFSF10 TNIP1 TNPO1 TNPO3 TNRC6A TNXB TOGARAM1 TOP6BL TOR1AIP1 TOX2 TP53I11 TPM1 TPM2 TPP1 TPRA1 TPT1 TRAF3IP3 TRAF5 TRAPPC3 TRAPPC6A TREX1 TRIB2 TRIM16 TRIM2 TRIM22 TRIM3 TRIM39 TRIM68 TRIO TRIP10 TRIP11 TRIT1 TRMT6 TRMT61A TRMU TRRAP TSC1 TSC2 TSC22D1 TSC22D3 TSEN15 TSEN2 TSEN34 TSLIG1 TSPAN32 TST TTC1 TTC24 TTC3 TTC39B TTF2 TTI2 TTK TTLL3 TUBA4A TUBA8 TUBB TUBD1 TUBGCP2 TUFT1 TULP3 TVP23C TXNL4A TXNRD1 TXNRD2 TYW1 UAP1 UBA3 UBA52 UBAP2 UBAP2L UBASH3A UBE2E3 UBE2F UBE2J2 UBE2Q2 UBE2V1 UBE3A UBL7 UBN1 UBR4 UBXN1 UBXN11 UBXN8 UCHL5 UCK1 UCP2 UGP2 UIMC1 ULK3 UPF2 UPRT UQCRB UROD USP1 USP19 USP21 USP25 USP32 USP42 USP8 UTP4 UTS2 UTY UVSSA VAPB VARS2 VAV2 VCF2 VDAC2 VDR VMO1 VPS16 VPS26A VPS45 VWA5A WAC WARS1 WASF3 WASHC2C WDCP WDFY3 WDR18 WDR20 WDR25 WDR35 WDR38 WDR41 WDR44 WDR45 WDR47 WDR53 WDR6 WDR90 WDR91 WDSUB1 WIZ WNT10B WSB1 WWC2 XPNPEP1 XRCC4 XRCC6 XRN1 YES1 YIPF3 YIPF6 YPEL5 YTHDF2 YTHDF3 YY1AP1 ZBTB10 ZBTB16 ZBTB17 ZBTB21 ZBTB22 ZBTB26 ZBTB35 ZBTB40 ZBTB45 ZBTB46 ZC3H10 ZC3H11A ZC3H14 ZC3H7A ZC3H8 ZC3HC1 ZCCHC10 ZCCHC17 ZDHHC16 ZEB1 ZEB2 ZFAND2B ZFAND6 ZFAT ZFP69B ZFP90 ZFYVE1 ZFYVE16 ZFYVE19 ZFYVE27 ZFYVE28 ZFYVE9 ZGPAT ZGRF1 ZHX3 ZIK1 ZKSCAN5 ZMAT1 ZMYM1 ZMYM2 ZMYM3 ZMYND10 ZMYND11 ZMYND8 ZNF10 ZNF12 ZNF133 ZNF142 ZNF143 ZNF148 ZNF155 ZNF16 ZNF160 ZNF180 ZNF184 ZNF185 ZNF19 ZNF195 ZNF197 ZNF200 ZNF202 ZNF207 ZNF211 ZNF227 ZNF234 ZNF239 ZNF248 ZNF253 ZNF254 ZNF28 ZNF281 ZNF282 ZNF322 ZNF324B ZNF334 ZNF343 ZNF346 ZNF385A ZNF418 ZNF419 ZNF43 ZNF432 ZNF439 ZNF440 ZNF446 ZNF461 ZNF468 ZNF473 ZNF493 ZNF502 ZNF516 ZNF517 ZNF529 ZNF530 ZNF532 ZNF544 ZNF546 ZNF550 ZNF559 ZNF568 ZNF57 ZNF570 ZNF571 ZNF576 ZNF577 ZNF582 ZNF587 ZNF589 ZNF615 ZNF638 ZNF641 ZNF644 ZNF655 ZNF667 ZNF682 ZNF683 ZNF691 ZNF692 ZNF7 ZNF700 ZNF701 ZNF711 ZNF714 ZNF724 ZNF761 ZNF772 ZNF778 ZNF780B ZNF793 ZNF800 ZNF81 ZNF83 ZNF839 ZNF841 ZNF846 ZNF85 ZNF850 ZNF875 ZNG1A ZNG1F ZSCAN29 ZSCAN9 ZSWIM8 ZWINT ZYX
